Source: Rummagene, which extracts columns of genes from supplementary tables. Genes are given as human symbols even where the study used another organism, and not in the table's order.

Genes (7): NKX2-5, NOS1AP, SCN5A, SHOX2, TBX5, TCF21, VNN1
Column: fgene-12-642975.nxml--Gene_s
Caption: Only a handful of non-coding variants linked to cardiovascular diseases have been functionally dissected (**Table 6**)  Functionally characterized non-coding SNPs implicated in cardiovascular diseaseCdkn2a/bTBX5NKX2.5TCF21SCN5ANOS1APVNN1SHOX2

Paper: PMC7987942
